Gene lists read by software from the paper's tables and supplementary files (Rummagene). Names were converted to human gene symbols, whatever the organism studied; row order is not kept.

Genes (11): ADAM23, EPSTI1, HERC5, HERC6, IFI44, KLF7, MAST4, MFSD2A, RAPGEF5, RIGI, RSAD2
Column: genes-15-01474.nxml-Table_1-Gene

Genes (9): ACE2, ADAM23, CLIC1, EPDR1, KLF7, PIGN, RAPGEF5, RHEX, SLC45A3
Column: genes-15-01474.nxml-Table_2-Gene

Genes (8): EPSTI1, HERC5, HERC6, IFI44, MAST4, MFSD2A, RIGI, RSAD2
Column: genes-15-01474.nxml-Table_3-Gene

Paper: PMC11593353
